Paper: PMC11285331
Gene lists read by software from the paper's tables and supplementary files (Rummagene). Names were converted to human gene symbols, whatever the organism studied; row order is not kept.

Column: cd-23-0539_table_s1_suppst1.xlsx-Lost_AR_Peaks-Unnamed_19
Genes (706): L3MBTL3 LRP12 DUSP2 RNF146 DUT CAVIN2 CDV3 GMNC VXN RGS6 KATNBL1 QSOX1 SLC26A4 ACKR3 SLC2A14 DEUP1 NAMPT SLITRK1 STX18 FRK SLC25A33 STYXL2 PGBD5 CLDN10 CAMK2B UPP1 IMPA2 KLHL20 KCNAB1 EPHA3 GADD45B JPH2 PRRC1 TRIM33 PIGC CUX2 WT1 EFNA5 MAT2B DUS3L ANGPTL4 CFAP47 PDK4 RNF217 LGALSL FASN ACBD6 CLTC SWT1 SLC38A10 C14orf132 ELF1 CCDC34 UBE4B CCND3 B3GALNT1 SLC71A1 SMIM21 OTOGL DDX31 RETREG1 DSG4 STARD13 EPB41L1 VCL ANKRD55 PBX3 GLUL MTOR FSTL4 ZC3H6 GHR CRISP1 MAB21L3 ERCC6L2 NALF1 SEM1 MYRFL CRHBP RFC3 NRXN3 TEX36 ADGRL2 ABHD11 USP10 VIT COL14A1 MME SLC36A1 SH3RF2 ROR1 DNAH9 LEP PDE9A RALYL RPRD1A PARM1 THSD4 TEX47 KLHL29 FMN1 MOSMO DLEU7 SGK3 SH3RF1 NEBL CCDC158 GPATCH2 ERAP2 FNDC3B P2RY1 FIG4 ANO4 SCARB1 CEP128 SPACA3 BRMS1L MXD4 FBXO28 DZIP1 EDEM3 ACTL7B FTMT TTK RHPN2 ERCC6 ADTRP KLF15 MAFB MBOAT2 ACVR2A CAMKK2 SRSF1 ZNF212 ANGPT4 KLHL31 MALSU1 PARP14 HIPK2 NOTCH2 RYBP ANKRD29 DAB1 PSMA6 CDK18 MYL10 NFIX HECTD4 IL31RA SLC1A2 KCND2 CDC7 FYB2 MAP1LC3B2 PARVA HSD17B7 KCNS1 TIPARP FABP5 NUP35 TNFSF11 NUDT10 MTHFS GPR52 STRBP EEF2K APBB2 IQCM MAX SLCO1C1 MBD2 GOLM1 GALR1 RPLP1 ANXA1 GPI RBPJ GJC3 TRPM8 TLE1 DOCK10 BEND7 FAM174B MTMR3 RORA SRP9 CLPSL2 ANPEP RAB20 CSNK1G3 CAB39L FERMT2 ALCAM SPRYD7 CHAC1 RGS2 TGFBR1 SSPN EEIG1 NUP93 ABCA1 PSMD8 RSU1 SERPINA3 ARHGAP32 CHRNA7 LRRC36 ELP5 FIBCD1 MTDH KLF4 SRPK2 ALK DCK ATRNL1 FKBP4 ADAM9 NWD2 EPB41L4A FBXL5 CPAMD8 NT5DC1 CBY3 AKAP7 ABLIM1 NOS1 PHYKPL ATRX SSX2IP AFF3 PLXNA2 RFLNB CYB5A ANKH DEPDC1 SLC14A2 HSPH1 EYS RFPL4B ITGB5 ETV3 GRB10 GPR88 ITIH5 ZBTB16 NTNG2 ADAMTS8 TBX4 CEP120 KCNJ5 WWP1 GUCA2A SPATA2 POMC GRIK2 ATXN10 PDGFC PDE4D MYO1B AADAT CNTN3 FUNDC1 ZC3HAV1 INO80C SERP1 P3H2 ZNF277 CUX1 ACTN1 CA1 TFPI FBXL17 TP63 LRRN3 RTN4IP1 ZCCHC2 EIF2AK4 RGMB MANBAL PALM2AKAP2 KANK1 GRIN3A SPIC MERTK NLRC3 PMAIP1 TBX3 ST7 DPYSL5 PDZD2 TRIM63 DYM RASSF3 NFKBIA WNT2B RAB3B RARB ZBTB10 SPECC1 PLCB4 FAM222A IGF1 EVL OPCML DAGLA RIPOR2 GPR158 CCDC88C MICAL2 BCL6 TACR1 PMP2 SCRT2 TBC1D1 ERRFI1 SCNN1B ITPRIPL2 BRAF CAMK1 FKBP5 SPATA6L ORC5 COX18 YWHAQ NUFIP1 APMAP CFAP418 SPIDR MEIOSIN BMPER PPP1R15B ANXA4 FAM107B TRIM13 RASGEF1B BNIP5 SSR3 GLRX2 SNX30 CFAP251 MSX2 GATM GNRH1 GABRB3 CARTPT PRPF19 SPTSSA SESN1 ARMC3 DSC3 ANGPT1 PDE4B ZNF26 ANK3 CTAGE1 NRDC KCNC2 TMC3 CSAD ARHGEF37 ERICH1 KIF12 APAF1 TCAF2 HDC RAB31 MRPS18A UBE2U UGT2B28 PPIF STMN4 WWOX SAFB2 ATP8A2 COL11A1 CACNG4 FOXP2 DPH6 IFT57 DMRTA1 PPM1B C5orf46 RD3 ACP6 STEAP2 RAB33A CPQ ABCA12 ATF1 FCRL5 GALNT18 TBC1D14 CCDC192 SOX4 UBE2H SNCG EGFR ELF2 ZNF518B MOB3B G2E3 FGD4 NKAIN1 USP7 RFFL PACSIN2 TMEM80 NDFIP1 MBNL3 RAVER2 ZNF608 SCGN CRTC1 LXN PDE10A C1orf116 OMA1 KLK15 ACADSB SBF2 MKLN1 THOC5 DOCK1 POLR2M SLCO4C1 TBC1D4 TPRKB WWC1 HERC3 RND3 DCDC2C ARHGAP6 SELENOT SLC45A3 INSYN2B EPC2 PTPN1 ETAA1 ATXN2 LRRC9 ASIP FNIP2 PCDH7 SLC26A3 PAPSS1 UBAC1 CBL C2orf76 PIK3C3 UBAP1 ATP2B1 FRRS1L MAP7D1 G6PC3 UNC13C NCOA3 WSB1 PCLO MRTFB TRPM3 RASA3 CNMD RGS3 NR1I2 PPP2R2D C18orf54 PPFIBP2 TRABD2B TGS1 LATS2 AGTPBP1 MAP4K4 MTNR1A RNF157 ACTL6A VMP1 WSCD1 IRS1 MOGAT2 RBM10 TMEM17 UBE2E1 NVL CDCA7L PDS5B PRDM1 PRKD1 SYK FOXP1 AGTR1 CDH2 KCNA2 TUBD1 LAMA3 SPART NRG3 ARL4A GCOM1 FEM1C TPT1 TTC27 TRIM36 ATP6V0E1 LPP PIAS1 WFDC12 TIAM1 EPHA6 FIBIN PREP CYRIA NTM KAZN S1PR1 EHF GPAM HAPLN2 KYNU NENF DEPDC1B ST3GAL1 PRELID2 TAFA4 PYGB PCCA PLA2G2A RBFOX1 SNAI2 RASEF PXDN WBP1L GCNT2 DDAH1 CCNY BCAS3 RPN1 TBX15 EPB41L4B RGS18 KMT2C SLC2A12 QRFP TGFBRAP1 MLNR MRPL1 CEP350 WWC3 GSTO2 MGME1 CCDC50 SLC6A11 ARHGEF28 NPTX2 MON1B KCNJ2 BCL2L10 AUH WNT7B C8orf88 FRYL KIAA0319 SS18 KCNQ5 SULT1B1 SIX6 TRIM2 PACRGL CST3 CLDN12 HSPBAP1 ZNF22 TNFAIP8 IQUB EDAR ACADL CORIN ETNK2 GRHL2 SLC39A14 SDK1 STK3 ST8SIA3 STK39 GTF2A2 VCF1 POU3F4 SUCO ATP5PO PRKACB DNAJB6 RIN3 TMTC1 NRSN1 ZWINT PHF11 SPINK14 NAT1 CARMIL1 HS6ST2 PRR20B C1orf21 CALHM6 MNMIP1 STK31 HMGB4 PRR16 USP22 TMEM186 SUDS3 CDIN1 SASH1 FSHR C13orf46 FOXN2 LRATD1 SLC40A1 NHSL1 SEMA3E SHANK2 GRIK4 TEX14 C8orf34 DIPK2B FAM184A ADAMTSL1 CX3CL1 ACSM2B AGBL1 CES2 RUNDC1 ADGRG6 BATF EFHD1 KALRN FBXO38 ADAMTS3 C16orf54 LRRC75A ACSL3 GCM1 IZUMO3 ABTB3 TLE4 TUT7 GSTK1 LMX1A SIK3 ELAPOR2 CLIC5 PAPPA2 SPATA13 IGFBP1 EFEMP1 OXCT1 MAP3K7 KIAA1217 SC5D GNLY NPNT FAM13A C10orf90 ATOH1 ADH7 KCNH5 HOPX TG CORO2A ZBTB8B KDM4B PARP8 KCNMA1 HELZ2 IGLL5 WDFY2 LDLRAD4 RHOU NCOA1 TMEM100 GINS2 STON2 DLX5 KLC2 CCDC85C DIPK2A TBC1D16 TAX1BP3 FOXC1 HNF4G ADGRF5 FRMD4A PER1 THBS1 AMD1 TIGD6 ABHD2 IL1R1 UNC5C RXFP2 POC5 PSD3 FRY ZFYVE16 NEDD4L TARS1 RAB27A NEU3

Column: cd-23-0539_table_s1_suppst1.xlsx-Lost_AR_Peaks-Unnamed_20
Genes (705): USP7 SIK3 SELENOT BATF ACTL7B CORO2A KCND2 SMIM21 OMA1 CDCA7L ERAP2 RAVER2 CDH2 SLC1A2 FOXP1 PDK4 KLF15 DDAH1 RGS2 RBFOX1 SULT1B1 GABRB3 SIX6 FNDC3B NLRC3 GPATCH2 ADTRP SWT1 RND3 TGFBRAP1 LDLRAD4 CCNY GRIK2 CSAD PRDM1 CYB5A RNF217 ERICH1 SLITRK1 SLCO4C1 SLC71A1 AGBL1 SLC6A11 VCL ACSL3 DSG4 MBNL3 MOGAT2 ABCA12 EPHA3 FSTL4 BMPER MEIOSIN GALNT18 LAMA3 FBXO28 SPECC1 NCOA3 CTAGE1 LGALSL EPB41L1 EFEMP1 ITIH5 IFT57 ATP2B1 STRBP ORC5 SS18 EGFR SLCO1C1 CCDC34 ST7 TACR1 NRG3 CORIN ACSM2B PDE10A EDAR CNMD PGBD5 SLC25A33 RALYL NR1I2 CNTN3 DPYSL5 KANK1 SLC26A4 IRS1 TRIM63 GSTK1 KIAA1217 COL11A1 MGME1 C8orf34 UBAP1 TMEM186 TNFSF11 TBC1D1 SRP9 ADAM9 OPCML PDE4D GCOM1 G2E3 GNLY HERC3 ACTL6A DEUP1 WWOX CCDC192 EFHD1 ANXA1 STEAP2 GSTO2 SNCG BCAS3 SLC40A1 FKBP4 HECTD4 MBOAT2 ZNF22 NUFIP1 TBX4 PSD3 CLDN10 PPFIBP2 SPATA2 NFIX TPRKB CCND3 TLE1 ZNF608 ERRFI1 KLHL31 MTOR KAZN APMAP CFAP251 SLC36A1 HAPLN2 MOB3B SPATA13 PSMA6 MAFB FNIP2 POLR2M SCARB1 MAB21L3 UGT2B28 ASIP TIGD6 DUSP2 PRPF19 NENF FOXP2 RGS6 BRAF GRIN3A EPB41L4B DCK RFLNB PDE4B PREP ANGPT4 MLNR KCNAB1 PDE9A NTNG2 TBC1D4 CAMK2B RFFL CARTPT ERCC6L2 TGS1 SEMA3E CES2 KCNC2 PRRC1 PMP2 DAB1 SUDS3 CDIN1 FGD4 PPP2R2D RARB ACVR2A KCNQ5 CX3CL1 PACSIN2 ZFYVE16 THBS1 NEDD4L HMGB4 DNAJB6 IGLL5 ANXA4 C18orf54 EPC2 SOX4 CRTC1 RFC3 PCLO ATRX MTDH MNMIP1 UBE2U TGFBR1 NOS1 SAFB2 IMPA2 FBXL17 GRHL2 CAMK1 WT1 PGBD3 ATXN2 DSC3 ZBTB10 HSPH1 APBB2 SCNN1B CLTC ABTB3 SRPK2 CEP350 P3H2 FAM222A PDS5B MYO1B ZNF277 EYS AGTR1 RYBP PLCB4 ACADSB RHOU TTK SLC26A3 ITPRIPL2 SPART ADAMTSL1 TRPM8 PHF11 TPT1 ALCAM CUX1 SGK3 IL31RA STK39 SERP1 RIPOR2 FIBIN GADD45B TAX1BP3 MON1B RETREG1 FCRL5 SPATA6L VCF1 ABHD11 EEIG1 ZNF518B HOPX FOXN2 SH3RF2 USP10 STK3 LRRC9 ANGPT1 COL14A1 TBC1D16 KCNS1 SYK ELP5 NRDC TBX15 ETNK2 INSYN2B STARD13 SLC2A12 NAT1 RAB33A GPR52 ATRNL1 IL1R1 ETAA1 ATP6V0E1 SERPINA3 CFAP418 CPQ EIF2AK4 RFPL4B FRK MRPS18A QRFP MAP4K4 MYRFL NOTCH2 C16orf54 TTC27 KCNJ2 TAFA4 CAMKK2 RNF157 ANKH TNFAIP8 NRSN1 TMEM17 SASH1 KATNBL1 MKLN1 YWHAQ NT5DC1 DEPDC1B SRSF1 RGMB MAX ZNF212 CLPSL2 CCDC158 MERTK BRMS1L SLC39A14 MTNR1A KCNJ5 CLIC5 NEU3 CRHBP STON2 CEP120 PPP1R15B MOSMO RXFP2 GHR TARS1 DOCK10 RPRD1A RGS18 UBE4B HS6ST2 CRISP1 GLRX2 C1orf21 QSOX1 ABCA1 SLC45A3 ELAPOR2 SDK1 UBE2E1 TMEM80 FRRS1L B3GALNT1 SPIDR AFF3 ADGRL2 PACRGL TRIM13 SSX2IP HSPBAP1 UBAC1 ELF2 PRR16 ELF1 COX18 ACKR3 ATP8A2 MRPL1 ABHD2 BNIP5 MTHFS GPAM FAM184A TP63 NFKBIA DDX31 KDM4B PIK3C3 GTF2A2 WSCD1 DIPK2B FABP5 ATP5PO EVL DMRTA1 LEP SPIC MTMR3 RIN3 NUDT10 WWC1 PARP14 ZNF26 BCL6 ADGRG6 RGS3 KMT2C DYM GRIK4 CPAMD8 ATF1 TMTC1 LXN FAM174B WBP1L APAF1 RASA3 PRR20B HNF4G P2RY1 RD3 RAB27A STMN4 ETV3 GLUL C8orf88 MME PARM1 PTPN1 GPR88 GPI RASSF3 ZCCHC2 RASEF ITGB5 RAB3B CSNK1G3 CHRNA7 LRATD1 ARHGEF28 WWP1 CLDN12 CHAC1 CAB39L C10orf90 IQUB SPACA3 WDFY2 PPIF HSD17B7 AADAT ABLIM1 NPNT FYB2 SEM1 PDZD2 SSR3 PRKD1 STK31 CBY3 DUT RBPJ KIAA0319 ADAMTS8 KLC2 CARMIL1 PHYKPL ZBTB16 TBX3 EHF IGF1 ANO4 SESN1 KALRN MBD2 DIPK2A TCAF2 SPTSSA NTM AUH GUCA2A VXN NUP35 C14orf132 IGFBP1 AMD1 RORA RHPN2 LRRC75A DOCK1 CCDC88C FUNDC1 WSB1 EPHA6 LRRN3 AGTPBP1 CUX2 PARP8 HDC CALHM6 PRKACB KLF4 PDGFC FASN ARHGEF37 MANBAL PARVA WFDC12 FAM13A SSPN DCDC2C FAM107B FSHR MRTFB ANGPTL4 NUP93 SUCO TLE4 FBXO38 ALK UNC13C PER1 PPM1B TG PXDN TRIM2 TBC1D14 NRXN3 GMNC EDEM3 CYRIA NHSL1 ACBD6 L3MBTL3 PCCA CDC7 SHANK2 RAB31 TIPARP TRIM36 SCGN VIT ADGRF5 HIPK2 LRP12 FRY ZC3HAV1 POMC PMAIP1 SC5D TUT7 PLA2G2A NPTX2 ARHGAP6 BCL2L10 WNT2B MAP3K7 SNX30 CST3 GCNT2 SBF2 DPH6 SLC14A2 PAPPA2 TRIM33 LPP CBL G6PC3 OXCT1 KYNU MYL10 FKBP5 CACNG4 PALM2AKAP2 MAT2B MAP1LC3B2 KCNH5 RUNDC1 SPINK14 TEX47 THSD4 TIAM1 NWD2 STX18 VMP1 TMC6 ACP6 NAMPT CDK18 MALSU1 CDV3 ZWINT LRRC36 LMX1A FRYL CAVIN2 WNT7B NDFIP1 INO80C C5orf46 GCM1 WWC3 GRB10 AKAP7 ANKRD29 NALF1 KLHL20 IQCM GOLM1 SCRT2 MAP7D1 CCDC85C PBX3 RPN1 NEBL UPP1 FERMT2 FEM1C KLK15 PAPSS1 ANK3 KIF12 RPLP1 NVL DEPDC1 FIG4 TFPI ATXN10 OTOGL FMN1 SLC2A14 ARMC3 ST8SIA3 KLHL29 ACADL RSU1 DUS3L TMEM100 IZUMO3 ROR1 CEP128 EPB41L4A ADH7 RAB20 ZC3H6 EFNA5 DNAH9 UNC5C POC5 POU3F4 KCNMA1 USP22 GINS2 TUBD1 SH3RF1 DLX5 PIGC GATM UBE2H CCDC50 KCNA2 ACTN1 PLXNA2 MXD4 PSMD8 DAGLA ANKRD55 ADAMTS3 S1PR1 THOC5 ZBTB8B FOXC1 TEX14 PRELID2 ARHGAP32 FBXL5 DZIP1 FTMT RASGEF1B NCOA1 CA1 C1orf116 GNRH1 RTN4IP1 RBM10 TRPM3 SPRYD7 MICAL2 GJC3 EEF2K SNAI2 HELZ2 MSX2 ATOH1 LATS2 ST3GAL1 TEX36 FIBCD1 ARL4A RNF146 PIAS1 NKAIN1 GALR1 FRMD4A TRABD2B GPR158 TMC3 JPH2 C2orf76 BEND7 PYGB ANPEP PCDH7 SLC38A10 CFAP47 C13orf46

Column: cd-23-0539_table_s4_suppst4.xlsx-Expression_of_candidate_drivers-Table_S4_Candidate_Resistance_Driver_Genes_in_ZNF397-KO_Cells; cd-23-0539_table_s4_suppst4.xlsx-competition_results-FACS-based_Library_Screening_Normalized_Results
Genes (37): VCY1B HMGB1 ZNF488 ETS1 IGFBP3 MTSS1 SNCG FAT4 FAM135B ARAP3 TET2 EPB41L3 STAC A1CF PDGFC KDR EPS8 DCDC2 ADGRB1 PLSCR1 CXXC4 SNCA PRDM16 MECOM SGCE TEX15 NPR3 DZIP1L BEX1 HEY2 HMGN5 PKIA ESRRG NEFL ERG CYP26B1 HOXD13

Column: cd-23-0539_table_s5_suppst5.xlsx-Lineage_signatures-Table_S5_Lineage-Specific_and_AR_Target_Gene_Signatures
Genes (18): GNMT ELL2 MPHOSPH9 MED28 PMEPA1 HERC3 PTGER4 KLK2 TMPRSS2 ADAM7 EAF2 CENPN ZBTB10 NNMT MAF NKX3-1 C1orf116 FKBP5

Column: cd-23-0539_table_s5_suppst5.xlsx-Lineage_signatures-Unnamed_1
Genes (29): ZBTB10 CENPN MAF TBC1D9B HERC3 CAMKK2 TNK1 GNMT MAPRE2 FOLH1 ELL2 CD200 ABCC4 PMEPA1 PIP4K2B KLK3 ACSL3 NKX3-1 TMPRSS2 GLRA2 MAN1A1 ADAM7 KLK2 AR FKBP5 MED28 NDRG1 MPHOSPH9 EAF2

Column: cd-23-0539_table_s5_suppst5.xlsx-Lineage_signatures-Unnamed_2
Genes (36): FZD5 NKX3-1 SLC2A3 LRIG1 RASD1 FRK GRHL2 CROT SLC36A1 NDRG1 TMPRSS2 ERN1 ORM2 PIK3AP1 TSC22D1 SLC45A3 GCNT1 HEY1 GADD45G PMEPA1 TIPARP ZNF385B ENDOD1 PAK1IP1 SHROOM3 WNT7B CYTH1 NPPC RHOU UAP1 FAM110B PRAG1 MTMR9 ABCC4 ORM1 HMGXB3

Column: cd-23-0539_table_s5_suppst5.xlsx-Lineage_signatures-Unnamed_3
Genes (11): ERG CD24 ALDH1A3 NKX3-1 AMACR CLDN3 AR KRT8 KRT18 PSCA LMO7

Column: cd-23-0539_table_s5_suppst5.xlsx-Lineage_signatures-Unnamed_4
Genes (64): LMAN1L CCK DOCK11 FOLH1 PSCA POTEM GFPT2 TRPV6 ST8SIA1 SERHL2 CSGALNACT1 ERG UPK1A SLC51A LTB FBP1 KRT8 ALOX15B CLDN3 MUC2 PPM1H LMO7 ADGRV1 KRT18 DPP4 PTPRN2 ACP3 DNAJC12 AMACR SLC2A12 NPTX2 FGF13 PDE8B AR TRPM8 CD24 KMO ELOVL2 MB CHI3L2 CPNE4 KCNN2 ANO7 PGC RAMP1 HLA-DMB CWH43 TOX3 RIMS1 SYT7 ALDH1A3 TBXAS1 KRT20 ASRGL1 INHBB TSPAN8 NKX3-1 KLK3 DLL4 PLA2G2A C2 DCDC2 SPDEF ANKRD1

Column: cd-23-0539_table_s5_suppst5.xlsx-Lineage_signatures-Unnamed_5
Genes (62): PDPN FHL1 VSNL1 FAT3 CAV1 BNC1 CCN1 IL1A ARHGAP25 KRT34 JAM3 ERG PWWP3B IL33 COL4A6 FJX1 DKK3 NOTCH4 KCNQ5 MRC2 ANXA8L1 TNC NGFR TAGLN KRT17 MSRB3 COL17A1 FLRT2 SYNE1 AEBP1 SERPINF1 CLMB NIPAL4 CAV2 CDH13 FOXI1 KCNMA1 DLC1 KRT14 FGFR3 TP63 ITGA6 KRT5 CSMD2 DKK1 NRG1 IGFBP7 WNT7A GIMAP8 SERPINB13 KRT15 SPARC KIRREL1 HMGA2 JAG2 LTBP2 KRT6A DLK2 SH2D5 THBS2 CNTNAP3B MMP3

Column: cd-23-0539_table_s5_suppst5.xlsx-Lineage_signatures-Unnamed_6
Genes (49): CSMD2 NOTCH4 ARHGAP25 BNC1 FLRT2 FJX1 NIPAL4 LTBP2 SERPINB13 CDH13 SYNE1 FGFR3 IL33 KCNMA1 FOXI1 COL4A6 CNTNAP3B IGFBP7 THBS2 CLMB NRG1 PDPN IL1A COL17A1 SERPINF1 ANXA8L1 VSNL1 DKK3 FHL1 JAM3 TNC WNT7A DLC1 FAT3 TAGLN NGFR MRC2 SH2D5 PWWP3B SPARC HMGA2 ERG GIMAP8 KIRREL1 AEBP1 JAG2 MMP3 MSRB3 DLK2

Column: cd-23-0539_table_s5_suppst5.xlsx-Lineage_signatures-Unnamed_7
Genes (11): ZEB1 ZEB2 VIM TWIST1 DSP FN1 CDH11 SNAI2 DCN SNAI1 CDH2

Column: cd-23-0539_table_s5_suppst5.xlsx-Lineage_signatures-Unnamed_8
Genes (18): KLF4 SOX2 IRF7 ALCAM POU2F3 NOTCH4 POU5F1 KIT PROM1 NANOG NES PDPN POU2F2 ALDH1A1 IRF1 CD55 WNT7A CD44

Column: cd-23-0539_table_s5_suppst5.xlsx-Lineage_signatures-Unnamed_9
Genes (50): PTPRU DACT2 TGFBR3 ARPC1B PINK1 SUSD2 OLAH UPP1 DCAF4 KLF5 TFCP2L1 CACNA2D2 DNMT3L HYAL4 ATAD3B LCP1 SLC7A7 NDUFAB1 NLRP7 ASRGL1 SLC25A16 PRSS12 SLC25A44 MYBL2 KLHL18 CDHR1 VAV2 SLC23A2 SAMHD1 SLC16A10 A4GALT CBFA2T2 GALNT6 PYGB REEP1 ALPG AARS2 GAS7 ITGAM VSIG10 SLC8B1 KHDC1L RAB15 NEFH TNS3 TUBB4A DPPA5 IL6R SLC35F6 DNAJC15

Column: cd-23-0539_table_s5_suppst5.xlsx-Lineage_signatures-Unnamed_10
Genes (9): RAB3C UNC13A INA MAST1 CRMP1 SNAP25 BSN MYT1 GPRIN1

Column: cd-23-0539_table_s5_suppst5.xlsx-Lineage_signatures-Unnamed_11
Genes (27): JAK2 STAM2 STAT5B STAT3 JAK1 IL11 STAT2 CREBBP SOS2 SOS1 STAT5A IL12RB1 CSF3R IL10RA PIK3CA IL6 JAK3 OSMR CNTF IL2RA PI4KA STAT1 IL13RA1 IFNGR2 IL9R TYK2 IL6ST

Column: cd-23-0539_table_s5_suppst5.xlsx-Lineage_signatures-Unnamed_12
Genes (99): IL6ST PIAS4 AKT2 SPRY3 GHR IL5RA SOCS3 EP300 IL22RA1 SPRY4 IFNAR2 AKT3 STAM2 IFNAR1 MYC PIK3R3 LIF IL15RA IL10RA CLCF1 IL13 JAK1 IL6R STAT5B IL2RG STAT3 PIK3CB SOS2 STAM CCND3 IL21R EPOR SOCS1 STAT1 PIK3R2 PIM1 TYK2 EPO CBLC CREBBP PIK3R1 SOCS2 CCND2 SPRED2 JAK2 LEPR IL9R SOCS5 IL13RA1 IL7 IL20RB IL2RB PTPN6 STAT2 CNTF JAK3 SOCS4 IFNGR2 CCND1 SOCS7 IRF9 OSMR SPRED1 IL20RA PRLR SPRY1 IL5 IL10RB IL15 SOS1 CSF3R SPRY2 BCL2L1 IL23A OSM PIAS3 TPO CTF1 IL4R LIFR CBLB PIK3CD PIK3R5 AKT1 STAT6 PIAS2 IL12RB1 CSF2RB MPL GRB2 IFNGR1 CISH TSLP CBL PIAS1 IL11 IL11RA PIK3CA PTPN11
